Source: Rummagene, which extracts columns of genes from supplementary tables. Genes are given as human symbols even where the study used another organism, and not in the table's order.

Genes (25): ACVR2A, BST1, CD38, CDC25A, CHADL, CHRNB1, CTSB, EHMT2, EP300, GPNMB, GRN, HSD3B7, IMPG2, ITIH3, LGALS3, MAP3K14, MAPT, MLX, MMRN1, NDUFAF2, P2RY12, PAM, TPP1, VKORC1, WNT3
Column: 41467_2021_26280_MOESM10_ESM.csv--exposure
Caption: 0.8$$\end{document}(PPH3+PPH4≥0.8) to perform a colocalization analysis for 13 genes (see ‘Methods’ and Supplementary Data **7**)  Supplementary Data 7

Genes (17): ACVR2A, ADAM32, BST1, CD38, CTSB, GPNMB, HSD3B7, IMPG2, IRAK3, LMAN1, MAP3K12, NDUFAF2, NISCH, QDPR, RHD, VKORC1, WNT3
Column: 41467_2021_26280_MOESM5_ESM.csv--exposure
Caption: consistent between the discovery and replication phases for all 15 replicated genes (Supplementary Data **2**)  Supplementary Data 2

Genes (21): ACVR2A, ADAM32, BST1, CD177, CD38, CHRNB1, CTSB, GPNMB, HSD3B7, IRAK3, LGALS3, MAP3K12, MAPT, MMRN1, NDUFAF2, PIGF, QDPR, RHD, STK4, VKORC1, WNT3
Column: 41467_2021_26280_MOESM12_ESM.csv--exposure; 41467_2021_26280_MOESM11_ESM.csv--exposure
Caption: eQTL dataset. All replicated genes remained significant in this analysis (Supplementary Data 8 and **9**)  Supplementary Data 9

Genes (2433): AADAT, ABAT, ABCA1, ABCA13, ABCA2, ABCA3, ABCA7, ABCB1, ABCB4, ABCC1, ABCC10, ABCC2, ABCC3, ABCC4, ABCC5, ABCC6, ABCC8, ABCC9, ABCG1, ABCG2, ABHD12, ABHD6, ABI3BP, ABL2, ACACA, ACACB, ACKR1, ACKR2, ACLY, ACP1, ACP2, ACP3, ACP5, ACP6, ACTN1, ACTN2, ACTN4, ACVR1, ACVR1B, ACVR2A, ACVR2B, ACVRL1, ADA, ADA2, ADAM10, ADAM12, ADAM17, ADAM23, ADAM28, ADAM32, ADAM33, ADAM8, ADAM9, ADAMDEC1, ADAMTS1, ADAMTS10, ADAMTS13, ADAMTS14, ADAMTS17, ADAMTS18, ADAMTS2, ADAMTS20, ADAMTS3, ADAMTS5, ADAMTS6, ADAMTS8, ADAMTSL4, ADCYAP1R1, ADGRE2, ADGRE3, ADGRG1, ADGRG3, ADGRL1, ADH1C, ADH5, ADHFE1, ADK, ADM, ADM2, ADORA1, ADORA2A, ADORA2B, ADORA3, ADRA1A, ADRA1D, ADRB1, AEBP1, AGA, AGGF1, AGT, AHR, AIMP1, AKR1B1, AKR1C1, AKR1C2, AKR1C3, AKT1, AKT2, AKT3, ALCAM, ALDH16A1, ALDH1A1, ALDH1A2, ALDH1B1, ALDH1L1, ALDH1L2, ALDH2, ALDH3A2, ALDH3B1, ALDH4A1, ALDH5A1, ALDH7A1, ALDH8A1, ALDH9A1, ALOX12, ALOX15, ALOX15B, ALOX5, ALOX5AP, ALPL, AMD1, AMH, AMPD3, AMY2B, ANG, ANGPT1, ANGPT2, ANGPTL6, ANKK1, ANPEP, ANTXR2, ANXA1, ANXA2, AOAH, AOPEP, APAF1, APEX1, APH1B, APOA2, APOB, APOBEC3A, APOBEC3G, APOD, APOL1, APP, AQP1, ARNT, ARSA, ARSG, ARSI, ASAH1, ASGR1, ASIC1, ATF1, ATG4B, ATG4C, ATIC, ATM, ATP12A, ATP1A4, ATP1B1, ATP1B2, ATP1B3, ATP2A3, ATP2B4, ATP2C1, ATP2C2, ATP4A, ATP7B, ATRAID, ATRN, AURKA, AURKB, AURKC, AXIN2, AXL, AZIN1, B4GALT1, BACE1, BACE2, BAD, BAMBI, BAZ2B, BCAT1, BCAT2, BCHE, BCL2, BCL2A1, BCL2L2, BCR, BDKRB2, BHMT, BICD1, BIRC5, BLK, BLM, BMP1, BMP2K, BMP4, BMP6, BMP7, BMP8A, BMP8B, BMPER, BMPR1A, BMPR1B, BMPR2, BOC, BPHL, BPI, BPNT1, BRCA1, BRD1, BRD2, BRD3, BRD7, BRD9, BRPF1, BRSK1, BRSK2, BSG, BST1, BST2, BTC, BTLA, BTN3A1, BTN3A2, BTN3A3, BTNL8, C1QB, C1QC, C1QL1, C1QTNF6, C2, C3, C4A, C4BPA, C4BPB, C5, C6orf120, C8G, CA11, CA12, CA13, CA2, CA5A, CA6, CA8, CACNA1A, CACNA1D, CACNA1E, CACNA1H, CACNA1I, CACNA2D3, CACNA2D4, CACNB2, CACNB3, CACNB4, CACNG2, CACNG6, CALCR, CALCRL, CALM1, CALM3, CALU, CAMK1, CAMK1D, CAMK1G, CAMK2D, CAMK4, CAMKK1, CAMKK2, CAPN1, CAPN2, CAPNS1, CAPZA1, CAPZA2, CARM1, CASP1, CASP10, CASP2, CASP3, CASP4, CASP5, CASP6, CASP7, CASP8, CASP9, CASQ2, CAT, CATSPER1, CATSPER2, CBLN3, CBR1, CBR3, CCDC3, CCL25, CCL28, CCL4, CCN2, CCNA1, CCNB1, CCND1, CCND2, CCND3, CCNE1, CCNT1, CCR1, CCR2, CCR3, CCR5, CCR6, CCR7, CCR8, CCR9, CD101, CD109, CD14, CD151, CD164, CD177, CD180, CD1A, CD1B, CD1C, CD1E, CD200R1, CD207, CD209, CD22, CD226, CD244, CD247, CD27, CD274, CD28, CD300A, CD300C, CD300E, CD300LB, CD300LD, CD300LF, CD302, CD320, CD33, CD34, CD36, CD37, CD38, CD3D, CD3E, CD3G, CD4, CD40, CD44, CD46, CD47, CD48, CD5, CD52, CD53, CD55, CD58, CD59, CD6, CD68, CD7, CD70, CD72, CD79B, CD82, CD83, CD84, CD86, CD8A, CD9, CD93, CD96, CDA, CDC25B, CDC42, CDC42BPA, CDC42BPB, CDC7, CDCP1, CDH1, CDH13, CDH2, CDH3, CDK1, CDK10, CDK11B, CDK12, CDK13, CDK14, CDK15, CDK17, CDK18, CDK19, CDK5R1, CDK9, CDKL1, CDKN1A, CECR2, CEL, CELA1, CELSR1, CELSR2, CES1, CETP, CFD, CFH, CHEK1, CHI3L1, CHI3L2, CHIT1, CHL1, CHRM5, CHRNA1, CHRNA10, CHRNA2, CHRNA4, CHRNA5, CHRNB1, CHRNB2, CHRNE, CHST11, CHST12, CHST13, CHST3, CHST5, CHST8, CHST9, CHSY1, CILK1, CILP, CISD1, CIT, CKLF, CLCA4, CLCN1, CLCN2, CLCN3, CLEC10A, CLEC11A, CLEC3B, CLEC4M, CLK4, CLSTN1, CLUL1, CMKLR1, CNDP1, CNGA1, CNGB1, CNGB3, CNP, CNR1, CNR2, CNTN2, CNTN4, CNTNAP3, COCH, COL10A1, COL11A2, COL13A1, COL14A1, COL15A1, COL16A1, COL17A1, COL18A1, COL19A1, COL20A1, COL23A1, COL24A1, COL25A1, COL26A1, COL27A1, COL28A1, COL4A1, COL4A2, COL4A3, COL4A4, COL5A1, COL5A2, COL5A3, COL6A1, COL6A2, COL7A1, COL8A2, COL9A1, COL9A2, COL9A3, COLQ, COMT, COPA, COQ8A, COQ8B, CORIN, COXFA4, CP, CPA3, CPA5, CPAMD8, CPE, CPM, CPQ, CPS1, CPT1A, CPT1B, CPT2, CPXM1, CPXM2, CR1, CR1L, CR2, CRB1, CRB2, CRBN, CREG1, CREG2, CRELD2, CRHR2, CRIM1, CRIPTO, CRISP2, CRISP3, CRISPLD2, CRTAC1, CRTAM, CRTAP, CRY2, CSF1R, CSF2RB, CSF3R, CSK, CSNK1D, CSNK1E, CSNK1G1, CSNK1G2, CSNK1G3, CSNK2A2, CST3, CST7, CTBS, CTHRC1, CTLA4, CTNNB1, CTRB1, CTRC, CTSA, CTSB, CTSC, CTSD, CTSG, CTSH, CTSK, CTSL, CTSS, CTSW, CTSZ, CUL4A, CX3CR1, CXCL1, CXCL10, CXCL16, CXCL5, CXCL6, CXCL9, CXCR1, CXCR6, CYB5D2, CYB5R3, CYP1B1, CYP24A1, CYP26B1, CYP27A1, CYP2A7, CYP2C19, CYP2D6, CYP2E1, CYP2J2, CYP2R1, CYP2S1, CYP2U1, CYP46A1, CYP4F11, CYP4F12, CYP4F2, CYP4F22, CYP4F3, CYP4V2, CYP51A1, CYP7B1, CYTL1, DAG1, DAGLA, DAGLB, DAPK1, DAPK2, DAPK3, DBH, DCK, DCLK1, DCLK2, DCPS, DCT, DDO, DDOST, DEAF1, DEFA3, DEFA4, DERL1, DGAT1, DGCR6, DHCR24, DHFR, DHODH, DHRS1, DHRS12, DHRS3, DHRS4, DHRS4L2, DHRS7, DHRS7B, DHRS9, DKK2, DKK3, DLD, DLK1, DMKN, DMPK, DNAJA1, DNAJB11, DNASE1, DNASE1L3, DNMT1, DNMT3A, DNPEP, DPEP2, DPEP3, DPP4, DPP7, DPP8, DPP9, DPYD, DRAXIN, DRD1, DRD4, DST, DSTYK, DUSP3, DUT, DYRK1A, DYRK4, EBPL, ECE1, ECM1, ECRG4, EDAR, EDEM2, EDN3, EDNRB, EEF2, EEF2K, EFEMP1, EFEMP2, EFNA1, EFNA5, EFNB3, EFTUD2, EGF, EGFR, EGLN1, EGLN2, EGLN3, EHMT1, EIF2AK1, EIF2AK2, EIF2AK3, EIF2AK4, EIF4E, ELANE, ELOVL6, EMID1, EMILIN2, ENC1, ENDOU, ENG, ENGASE, ENPP1, ENPP2, ENPP3, ENPP5, ENTPD1, ENTPD6, EP300, EPAS1, EPCAM, EPDR1, EPHA1, EPHA10, EPHA3, EPHA4, EPHA5, EPHB1, EPHB2, EPHB3, EPHB4, EPHB6, EPHX1, EPHX2, EPOR, ERAP1, ERAP2, ERBB2, ERBB3, ERCC5, EREG, ERN1, ERO1A, ERP29, ERP44, ESM1, ESR1, ESR2, EXTL2, EZH2, F11, F11R, F13A1, F2R, F2RL1, F2RL3, F5, FAAH, FABP1, FAM20A, FAM20C, FAM3B, FAM3C, FARS2, FAS, FASN, FAT1, FAT3, FAT4, FBLN2, FBLN5, FBLN7, FBN1, FBN2, FBP1, FCAR, FCER1A, FCER2, FCGBP, FCGR2A, FCGR2B, FCGR2C, FCGR3A, FCGR3B, FCGRT, FCN1, FCRL1, FCRL2, FCRL3, FCRL5, FCRL6, FCRLA, FDFT1, FER, FES, FFAR2, FFAR3, FFAR4, FGF1, FGF2, FGFBP2, FGFBP3, FGFR1, FGFR2, FGFR4, FGFRL1, FGL1, FGL2, FGR, FKBP11, FKBP15, FKBP1A, FKBP9, FKRP, FKTN, FLT1, FLT3, FLT4, FMO2, FMO3, FMO4, FMO5, FN1, FNTB, FOLH1, FOLR3, FOS, FPGS, FPR1, FPR2, FPR3, FREM1, FREM3, FRK, FSHR, FST, FSTL1, FSTL3, FSTL4, FSTL5, FUCA1, FUCA2, FURIN, FXYD2, FYN, FZD1, FZD2, FZD3, FZD5, GAA, GABBR1, GABRA1, GABRA2, GABRA6, GABRB1, GABRB2, GABRD, GABRG2, GABRR2, GAK, GAL, GALC, GALK1, GALNS, GALNT1, GALNT2, GAN, GANC, GAPDH, GART, GAS6, GBA1, GBA2, GCK, GCLC, GDF15, GDF7, GDF9, GFM1, GFM2, GFOD2, GFPT1, GFRA1, GGCX, GGH, GGPS1, GGT1, GGT5, GGT7, GHR, GHRL, GIPR, GLB1, GLIPR1L1, GLO1, GLP1R, GLP2R, GLRA3, GLRB, GLS, GLUL, GNAS, GNLY, GNPTG, GNS, GP1BA, GP5, GPA33, GPBAR1, GPC1, GPC2, GPC5, GPD2, GPER1, GPI, GPIHBP1, GPLD1, GPM6A, GPNMB, GPR135, GPR141, GPR146, GPR160, GPR161, GPR17, GPR176, GPR18, GPR19, GPR20, GPR25, GPR26, GPR27, GPR35, GPR55, GPR63, GPR65, GPR68, GPR83, GPX3, GPX4, GPX7, GREM2, GRID1, GRID2, GRIK1, GRIK4, GRIN2A, GRIN2D, GRIN3A, GRIN3B, GRK4, GRK5, GRM2, GRM7, GRM8, GRN, GSK3B, GSN, GSR, GSTA1, GSTA4, GSTCD, GSTK1, GSTM1, GSTM2, GSTM3, GSTM4, GSTM5, GSTO1, GSTO2, GSTP1, GSTT2B, GSTZ1, GUCY1A1, GUCY2C, GUSB, GYPA, GYPB, GYPC, GYPE, GYS1, GZMA, GZMB, GZMH, GZMK, GZMM, H1-0, H1-2, H3-3A, H3C2, H3C4, H3C6, H4C16, H4C5, H4C8, H6PD, HABP4, HAGH, HAPLN3, HBEGF, HCAR1, HCAR3, HCK, HDAC10, HDAC11, HDAC4, HDAC7, HDAC9, HEBP1, HEPHL1, HGFAC, HHIP, HIF1A, HILPDA, HIPK1, HIPK2, HIPK3, HKDC1, HLA-A, HLA-B, HLA-C, HLA-DOB, HLA-DPA1, HLA-DPB1, HLA-DQA2, HLA-DRB1, HLA-DRB5, HLA-G, HLCS, HMGB1, HMGCR, HMOX1, HNF4A, HNMT, HP, HPD, HPGD, HPSE, HPSE2, HPX, HRAS, HRH4, HS3ST1, HSD17B1, HSD17B11, HSD17B14, HSD17B3, HSD17B7, HSD3B7, HSP90AA1, HSP90AB1, HSP90B1, HSPA8, HSPB1, HSPG2, HSPH1, HTR1D, HTR3A, HTR3B, HTR4, HTR6, HTRA1, HTRA3, HTT, HYAL3, IARS1, IBSP, ICAM1, ICAM2, ICAM3, ICMT, ICOS, ICOSLG, IDH1, IDH2, IDO1, IFI30, IFIT1, IFITM1, IFNAR1, IFNAR2, IFNGR1, IFNGR2, IFNLR1, IGF1R, IGF2R, IGFALS, IGFBP2, IGFBP3, IGFBP4, IGFBP7, IGFBPL1, IGLL5, IGSF11, IGSF8, IK, IKBKB, IKBKE, IL10, IL10RA, IL10RB, IL11RA, IL12RB1, IL12RB2, IL15, IL15RA, IL16, IL17RA, IL17RB, IL17RC, IL18, IL18BP, IL18R1, IL18RAP, IL1R1, IL1R2, IL1RAP, IL1RN, IL20RA, IL21R, IL27, IL2RA, IL2RB, IL32, IL33, IL33R, IL36R, IL40, IL4I1, IL4R, IL5RA, IL6, IL6R, IL7R, ILK, IMPA1, IMPA2, IMPDH1, IMPG1, IMPG2, INHBB, INSL3, INSR, IRAK2, IRAK3, IRAK4, ISG15, ITGA1, ITGA10, ITGA2, ITGA3, ITGA4, ITGA5, ITGA6, ITGA7, ITGA8, ITGA9, ITGAD, ITGAE, ITGAL, ITGAM, ITGAV, ITGAX, ITGB1, ITGB2, ITGB3, ITGB4, ITGB5, ITGB6, ITGB7, ITIH2, ITIH4, ITK, ITLN1, ITM2B, ITPR1, ITPR2, ITPR3, IVNS1ABP, JAG1, JAK1, JAK2, JAK3, JAM2, JAM3, JAML, KALRN, KAT2B, KBTBD11, KBTBD12, KBTBD2, KBTBD7, KCNA6, KCNB1, KCNC3, KCNC4, KCNE1, KCNG2, KCNG3, KCNG4, KCNH1, KCNH2, KCNH3, KCNH5, KCNH8, KCNJ10, KCNJ11, KCNJ15, KCNJ16, KCNJ2, KCNJ3, KCNJ6, KCNK1, KCNK13, KCNK17, KCNK5, KCNK6, KCNK7, KCNMA1, KCNN3, KCNN4, KCNQ1, KCNQ3, KCNQ4, KCNQ5, KCNS3, KCNT1, KDM1B, KDM3A, KDM4B, KDM4C, KDM5A, KDM5B, KDM6B, KDSR, KEAP1, KHK, KIR2DS4, KIR3DL1, KIR3DL2, KISS1R, KL, KLHL1, KLHL12, KLHL17, KLHL18, KLHL2, KLHL20, KLHL21, KLHL22, KLHL23, KLHL24, KLHL26, KLHL27, KLHL29, KLHL3, KLHL30, KLHL32, KLHL33, KLHL35, KLHL36, KLHL5, KLHL6, KLHL7, KLHL8, KLHL9, KLK1, KLK10, KLK7, KLKB1, KLRC1, KLRC2, KLRD1, KLRK1, KMO, KNG1, KRT18, KSR1, KYNU, L3MBTL3, LACTB, LAIR1, LAIR2, LAMA2, LAMA5, LAMB2, LAMB3, LAMC1, LAMC2, LAMC3, LAMP3, LAP3, LARS1, LATS2, LCN1, LCN8, LDHA, LEAP2, LEFTY1, LEP, LEPR, LGALS1, LGALS3BP, LGALS7, LGALS8, LGALS9, LGMN, LGR4, LGR6, LHCGR, LIG1, LILRA1, LILRA2, LILRA3, LILRA4, LILRA5, LILRA6, LILRB1, LILRB2, LILRB4, LILRB5, LIMK1, LIMK2, LINGO1, LINGO2, LIPA, LIPC, LIPH, LIPN, LMAN1, LMCD1, LMNA, LMTK1, LMTK2, LNPEP, LOXL2, LOXL3, LPA, LPAR1, LPAR2, LPAR3, LPAR5, LPAR6, LPL, LRP8, LRPAP1, LRRC4, LRRC4B, LRRC55, LRRK1, LRRK2, LRRN1, LSS, LTA, LTA4H, LTBP1, LTBP2, LTBP3, LTBP4, LTBR, LTF, LY6D, LY75, LY86, LY9, LY96, LYG1, LYN, LYPD5, LYZ, MADCAM1, MAG, MAK, MALT1, MAMDC2, MAN1B1, MAN2B1, MANBA, MANF, MAP2, MAP2K1, MAP2K2, MAP2K4, MAP2K5, MAP3K1, MAP3K10, MAP3K11, MAP3K12, MAP3K13, MAP3K2, MAP3K20, MAP3K21, MAP3K4, MAP3K5, MAP3K6, MAP3K7, MAP3K8, MAP3K9, MAP4K1, MAP4K5, MAPK1, MAPK12, MAPK13, MAPK14, MAPK3, MAPK6, MAPK8, MAPK9, MAPKAPK2, MAPKAPK3, MAPKAPK5, MARK3, MARK4, MAST2, MAST3, MAST4, MASTL, MATK, MATN2, MATN3, MBNL1, MBTPS1, MC1R, MCHR1, MCL1, MCOLN1, MCOLN2, MCOLN3, MDM2, ME1, MELTF, MEN1, MEPE, MERTK, METAP1, METAP1D, METAP2, MFGE8, MFNG, MGAM, MGAT2, MGAT3, MGAT4A, MGLL, MGMT, MGP, MGST1, MGST2, MGST3, MIF, MINK1, MINPP1, MITF, MKNK1, MKNK2, MLKL, MLYCD, MME, MMEL1, MMP1, MMP11, MMP14, MMP17, MMP24, MMP25, MMP28, MMP9, MMRN1, MOK, MPI, MPO, MPZ, MPZL3, MR1, MRC1, MRGPRE, MRGPRF, MSLN, MSR1, MTAP, MTOR, MTTP, MUC1, MUC17, MUC4, MUC5AC, MUC5B, MVD, MYDGF, MYH7B, MYLK, MYLK4, MYO3B, NAAA, NAALAD2, NAE1, NAGA, NAGLU, NAPSA, NAT1, NAXE, NBL1, NCAM1, NCEH1, NCOA3, NCOR2, NCR1, NCR3, NCSTN, NDFIP1, NDUFA10, NDUFA11, NDUFA12, NDUFA2, NDUFA3, NDUFA6, NDUFA7, NDUFA8, NDUFA9, NDUFAF1, NDUFAF2, NDUFAF4, NDUFB1, NDUFB10, NDUFB2, NDUFB5, NDUFB9, NDUFC1, NDUFC2, NDUFS2, NDUFS4, NDUFS5, NDUFS8, NDUFV2, NDUFV3, NECTIN1, NECTIN2, NECTIN3, NEGR1, NEK1, NEK11, NEK3, NEK4, NEK6, NEK7, NELL1, NELL2, NENF, NFE2L2, NFKB1, NFKBIA, NID1, NID2, NIM1K, NISCH, NKTR, NLGN2, NLRP3, NMB, NMT1, NMUR1, NOD1, NOD2, NODAL, NOS2, NOS3, NOTCH1, NOTCH2, NOX4, NPC1, NPEPL1, NPEPPS, NPPA, NPSR1, NQO1, NQO2, NR1D1, NR1D2, NR1H3, NR2C1, NR2C2, NR2F6, NR6A1, NRBP1, NRG1, NRG4, NRP1, NRXN1, NT5E, NTM, NTN1, NTN4, NTNG1, NTSR1, NTSR2, NUAK1, NUAK2, NUCB1, NUCB2, NUDT1, NUP210, NUP62, OAS1, OBP2A, OBSCN, ODC1, OGFRL1, OLFM4, OLFML1, OLFML2B, OPN3, OPN5, OPRK1, OPRL1, ORM1, ORM2, OTOS, OVGP1, OXER1, OXGR1, OXSR1, OXTR, P2RX1, P2RX2, P2RX4, P2RX5, P2RX6, P2RX7, P2RY12, P2RY13, P2RY14, P2RY2, P3H1, P4HTM, PADI1, PAH, PAK1, PAK2, PAK4, PAK5, PAM, PAMR1, PAOX, PARM1, PARP1, PARP2, PARP4, PASK, PAX8, PBRM1, PCDH15, PCDHA2, PCDHB10, PCOLCE2, PCSK2, PCSK5, PCSK6, PCSK7, PCYOX1, PCYOX1L, PDCD1, PDCD1LG2, PDCD4, PDE11A, PDE1A, PDE1B, PDE1C, PDE2A, PDE3B, PDE4A, PDE4B, PDE4C, PDE4D, PDE5A, PDE6B, PDE6D, PDE6G, PDE6H, PDE7A, PDE7B, PDE8A, PDE8B, PDE9A, PDF, PDGFA, PDGFB, PDGFC, PDGFD, PDGFRL, PDIA6, PDK1, PDK2, PDK4, PDZD2, PEAK1, PEBP4, PEPD, PF4V1, PFKFB3, PGD, PGF, PGGT1B, PGLYRP1, PGLYRP2, PHKG1, PHOSPHO1, PI16, PI3, PI4KA, PIGK, PIGT, PIK3C2A, PIK3C2B, PIK3C2G, PIK3C3, PIK3CA, PIK3CD, PIK3CG, PIK3IP1, PIK3R1, PIK3R3, PIK3R5, PIM1, PIM3, PINK1, PIP4K2B, PIP4K2C, PIP5K1A, PIP5K1C, PKD2, PKD2L1, PKD2L2, PKN1, PKN3, PLA2G12A, PLA2G15, PLA2G4A, PLA2G4B, PLA2G5, PLA2G6, PLA2G7, PLAT, PLAU, PLAUR, PLBD1, PLBD2, PLCG2, PLD1, PLD2, PLEK, PLIN2, PLOD1, PLSCR1, PLSCR3, PLSCR4, PLTP, PLXNC1, PMP22, PNLIPRP2, PNP, PODN, POGLUT1, POLA2, POLD2, POLD3, POLE, POMC, PON2, POR, PPARA, PPARD, PPARG, PPAT, PPIA, PPIB, PPIE, PPIF, PPIG, PPIH, PPIL1, PPIL2, PPIL3, PPIL4, PPM1B, PPOX, PPP3CA, PPP5C, PPT1, PPWD1, PRADC1, PRCP, PRELP, PREP, PRG4, PRIM1, PRKAB1, PRKCA, PRKCB, PRKCD, PRKCE, PRKCH, PRKCQ, PRKCSH, PRKCZ, PRKD1, PRKD2, PRKD3, PRKG1, PRKG2, PRLR, PRMT3, PRNP, PROC, PROK2, PROM1, PROS1, PROZ, PRP4K, PRPF4, PRR29, PRR4, PRRT3, PRSS1, PRSS22, PRSS3, PRSS36, PRSS53, PRTN3, PSAP, PSCA, PSEN1, PSEN2, PSMA2, PSMA4, PSMA6, PSMB1, PSMB11, PSMB3, PSMB5, PSMB8, PSMB9, PSMC3, PSMC5, PSMD1, PSMD13, PSMD2, PSMD3, PSMD4, PSMD6, PSMD8, PTGDR, PTGDR2, PTGDS, PTGER2, PTGER3, PTGER4, PTGES, PTGFR, PTGFRN, PTGIR, PTGS1, PTGS2, PTH2R, PTK2, PTK2B, PTK7, PTP4A1, PTP4A3, PTPN1, PTPN11, PTPN12, PTPN13, PTPN2, PTPN22, PTPN7, PTPRA, PTPRB, PTPRC, PTPRF, PTPRJ, PTPRN, PTPRS, PVR, PXDN, PYGL, QDPR, QPCT, QRFPR, QSOX1, QSOX2, RAB35, RAD52, RAF1, RAMP1, RAMP3, RANBP2, RARA, RARB, RASGRP3, RB1, RBBP9, RCE1, RECQL, REG4, RELT, RESP18, RET, RETN, REV3L, RGR, RGS12, RHCE, RHD, RIOK1, RIOK2, RIOK3, RIPK1, RIPK2, RIPK4, RNASE1, RNASE2, RNASE3, RNASE6, RNASEH1, RNASET2, RNLS, RNPEP, ROCK1, ROCK2, ROR1, ROR2, RORA, RORC, ROS1, RPL10A, RPL12, RPL13, RPL13A, RPL14, RPL17, RPL22, RPL27A, RPL28, RPL29, RPL3, RPL31, RPL36, RPL37, RPL37A, RPL8, RPL9, RPN1, RPN2, RPS10, RPS12, RPS14, RPS15A, RPS16, RPS2, RPS23, RPS24, RPS26, RPS28, RPS29, RPS5, RPS6, RPS6KA1, RPS6KA2, RPS6KA4, RPS6KA5, RPS6KB1, RPS6KB2, RPS6KL1, RPS8, RPS9, RPSA, RRM1, RRM2B, RSPO1, RSPO2, RSPO4, RTN3, RTN4, RXFP1, RXFP2, RXRA, RYK, RYR1, RYR2, S100A12, S100A13, S100A9, S100B, S1PR3, S1PR4, S1PR5, SAE1, SBK1, SCARB1, SCD, SCD5, SCG5, SCGB1C1, SCGB3A1, SCGB3A2, SCN11A, SCN2B, SCN5A, SCN7A, SCN8A, SCN9A, SCNN1A, SCNN1D, SCP2, SCPEP1, SCRG1, SDC2, SDC4, SDR42E1, SECTM1, SELENOP, SELL, SELP, SELPLG, SEMA3A, SEMA3C, SEMA4B, SEMA4D, SENP6, SENP7, SERPINA1, SERPINB1, SERPINB10, SERPINB2, SERPINB6, SERPINB8, SERPINB9, SERPINE1, SERPINE2, SERPINF1, SERPINF2, SERPING1, SERPINI1, SF3B3, SFRP2, SFTPA2, SFTPD, SGK1, SGK2, SGPL1, SGSH, SHISA2, SHPK, SIAE, SIDT2, SIGLEC10, SIGLEC11, SIGLEC12, SIGLEC5, SIGLEC6, SIGLEC7, SIGLEC9, SIGMAR1, SIK1, SIK2, SIK3, SIRPA, SIRPB1, SIRPG, SIRT1, SIRT2, SLAMF1, SLAMF6, SLAMF7, SLAMF8, SLC11A2, SLC12A1, SLC12A2, SLC12A3, SLC12A4, SLC12A5, SLC12A6, SLC12A7, SLC12A9, SLC13A3, SLC15A2, SLC16A1, SLC18A1, SLC18A2, SLC19A1, SLC1A1, SLC1A3, SLC1A6, SLC1A7, SLC22A1, SLC22A10, SLC22A15, SLC22A16, SLC22A17, SLC22A3, SLC22A31, SLC22A4, SLC22A5, SLC24A1, SLC27A1, SLC28A3, SLC29A1, SLC29A3, SLC2A1, SLC2A5, SLC37A4, SLC40A1, SLC41A2, SLC47A1, SLC4A1, SLC5A10, SLC5A11, SLC5A3, SLC5A6, SLC5A7, SLC67A1, SLC6A12, SLC6A13, SLC6A16, SLC6A17, SLC6A6, SLC6A7, SLC6A9, SLC7A5, SLC7A7, SLC7A8, SLC9A1, SLC9A3, SLCO1A2, SLCO1C1, SLCO2A1, SLCO3A1, SLCO4A1, SLCO4C1, SLCO5A1, SLIT1, SLIT2, SLIT3, SLK, SLPI, SMAD3, SMARCA2, SMARCA4, SMG1, SMOC1, SMOC2, SMPD2, SMPDL3A, SMPDL3B, SMYD2, SNAP23, SNAP29, SNCA, SNRK, SOAT1, SOAT2, SOD2, SOD3, SORD, SPACA3, SPARC, SPARCL1, SPEG, SPHK1, SPINK2, SPINT1, SPINT2, SPN, SPOCK1, SPOCK2, SPOCK3, SPON2, SPP1, SPX, SRC, SRD5A1, SRD5A3, SRGN, SRPK1, SRPK2, SSR1, SSTR3, ST14, ST3GAL1, ST3GAL2, ST3GAL3, ST3GAL4, ST6GAL1, STAT1, STAT3, STAT5A, STAT6, STEAP1, STIM2, STK10, STK11, STK17A, STK17B, STK24, STK25, STK3, STK32B, STK32C, STK33, STK35, STK38, STK38L, STK39, STK4, STYK1, SUCNR1, SULT1A1, SULT1A2, SULT1B1, SULT1C2, SULT2B1, SULT4A1, SUMF1, SV2B, SV2C, SYK, TACR1, TACR2, TACSTD2, TAF1A, TAFA1, TAFA4, TAOK3, TAPBPL, TARS1, TBK1, TBXAS1, TCN1, TCN2, TDO2, TDP1, TEC, TECTA, TEK, TESK2, TEX101, TEX14, TFF3, TFR2, TFRC, TG, TGFA, TGFB3, TGFBI, TGFBR1, TGFBR2, TGFBR3, TGM1, TGM2, TGM3, THBD, THBS1, THBS2, THBS3, THBS4, THNSL2, THRA, THSD4, TIMP2, TIMP3, TINAG, TK2, TKT, TLK1, TLL1, TLL2, TLR1, TLR10, TLR3, TLR4, TLR5, TLR6, TM2D1, TM4SF1, TMED9, TMEM123, TMEM9B, TMIGD2, TNC, TNF, TNFAIP2, TNFAIP6, TNFRSF10A, TNFRSF10B, TNFRSF10C, TNFRSF10D, TNFRSF11A, TNFRSF13C, TNFRSF14, TNFRSF18, TNFRSF1A, TNFRSF1B, TNFRSF4, TNFRSF8, TNFRSF9, TNFSF10, TNFSF12, TNFSF13, TNFSF13B, TNFSF14, TNFSF4, TNFSF8, TNIK, TNK1, TNK2, TNKS, TNKS2, TNN, TNNC2, TNNI2, TNNI3, TNNI3K, TNNT2, TNNT3, TNXB, TOP1MT, TOP2B, TOR2A, TP53, TPCN2, TPH1, TPH2, TPMT, TPO, TPP1, TPSAB1, TPSD1, TRAP1, TREM1, TRIB3, TRIM24, TRIO, TRPC1, TRPC3, TRPC6, TRPM1, TRPM2, TRPM3, TRPM4, TRPM6, TRPM7, TRPV1, TRPV2, TRPV3, TRPV4, TRPV5, TRPV6, TSG101, TSHR, TSPEAR, TSPO, TTBK2, TTL, TTN, TUB, TUBA1C, TUBA3D, TUBA8, TUBB2A, TUBB4A, TUBB6, TUBD1, TUBE1, TUFT1, TULP2, TULP3, TWSG1, TXK, TXN, TXNRD1, TXNRD2, TXNRD3, TYK2, TYMP, TYMS, UBA2, UBA3, UCHL1, UCHL3, UGCG, UGGT1, UGT2B11, UGT8, UHMK1, ULBP1, ULK1, ULK2, ULK3, ULK4, UMPS, UPK3A, UPP1, USP47, UTP11, UTS2, UTS2B, VAMP1, VAMP2, VAMP8, VASH1, VCAM1, VCAN, VCL, VCP, VDR, VEGFA, VIM, VIPR1, VIPR2, VIT, VKORC1, VKORC1L1, VMO1, VPREB1, VRK1, VRK2, VSIG2, VSIR, VSTM1, VWF, WDR1, WDR5, WEE1, WFDC2, WFIKKN1, WNK2, WNT10B, WNT11, WNT2, WNT2B, WNT3, WNT5B, WNT7A, WT1, XBP1, XCL1, XCL2, XPNPEP1, XPNPEP3, XPO1, XYLT1, YARS1, YES1, YWHAG, ZAP70, ZP3
Column: 41467_2021_26280_MOESM7_ESM.csv--exposure
Caption: IRAK3 expression in blood was significantly associated with UPDRS parts 2 and **4**  Supplementary Data 4

Genes (8): ADAM32, CD177, IRAK3, LMAN1, PYGL, QDPR, RHD, STK4
Column: 41467_2021_Article_26280.nxml--Gene
Caption: identify new drug targets for PD, and we provide genetic evidence in favour of 2**3**  Evidence supporting druggable genes whose expression was significantly associated with a PD progression trait using the Wald ratio or IVW methodRHDIRAK3ADAM32LMAN1PYGLCD177QDPRSTK4

Genes (39): ACVR2A, ADAM32, BST1, CD177, CD38, CDC25A, CHADL, CHRNB1, CTSB, EHMT2, EP300, FGF5, GAK, GPNMB, GRN, HSD3B7, IMPG2, IRAK3, ITIH3, LGALS3, LMAN1, MAP3K12, MAP3K14, MAPT, MLX, MMRN1, NDUFAF2, NISCH, P2RY12, PAM, PIGF, PYGL, QDPR, RHD, STK4, TPP1, VKORC1, WNK1, WNT3
Column: 41467_2021_26280_MOESM4_ESM.csv--exposure
Caption: we obtained from the International PD Genomics Consortium (IPDGC)9. Our discovery cohort consisted of **1**  Supplementary Data 1

Paper: PMC8688480
